Source: Rummagene, which extracts columns of genes from supplementary tables. Genes are given as human symbols even where the study used another organism, and not in the table's order.

Genes (19): NAGLU, CLN6, RPE65, F8, MT-ND4, ARSB, SGSH, G6PC1, RPGR, OTC, DYSF, UGT1A1, DDC, GAA, MTM1, LDLR, RS1, RLBP1, TPP1
Column: v1.xml-Table_1-AAv_capsid

Paper: PMC6927556
